Paper: PMC9195294
Gene lists read by software from the paper's tables and supplementary files (Rummagene). Names were converted to human gene symbols, whatever the organism studied; row order is not kept.

Column: Table_1.xlsx-Suppl_Dataset_1-Gene
Caption: Click here for additional data file
Genes (230): USP36, SLC38A2, LUC7L2, SREK1, SLC7A5, SSRP1, LUC7L3, C19orf53, LYAR, SLC3A2, ANXA2, LARP7, DCD, PPIA, DDX39B, BST2, ABCF1, TOP2B, NKAP, HLA-DRB3, CD44, FCGR2B, HLA-DPB1, SFSWAP, HLA-DRB1, DDX18, ITSN1, FLG2, TFRC, PHF6, ELOA, PCCA, SRSF3, VNN2, XPC, CCDC59, VDAC2, SP110, SLC38A5, SLC5A6, CORO1A, DDX27, SLC39A6, FCER2, HP1BP3, RAC1, IL3RA, LDHB, ICAM3, RNPS1, PHGDH, CLTC, GTPBP4, CD82, RACK1, MPHOSPH8, NKTR, MCCC1, HLA-DRA, STAT1, HLA-C, PARP1, SLC25A5, LRRN4, RAN, CD99L2, TUBB, RBMX2, GPATCH4, CD37, LGALS1, AP3D1, EEF1A1, SMARCA5, NOP16, JUP, HLA-DQA1, SIGLEC7, SPN, RCC2, SEMA4A, HSP90AB1, TTF1, EPC1, NOP2, CYB5R3, GZF1, MPZL1, NOP58, ENTPD1, DARS1, FTSJ3, DDX54, TUBA1B, DEK, CD70, DDX21, BTBD18, ARL6IP4, PRPF40A, SCARB1, DPP4, EVI2B, KPNB1, U2AF2, C1orf35, IFITM3, ACTB, CXXC1, AKAP17A, HNRNPA2B1, PPIG, CTCF, CD48, HBA1, MKI67, HNRNPU, CDK13, PTK7, CD300A, DSG2, NSUN2, HLA-B, HLA-DPA1, SRSF7, ARGLU1, ZNF512, RSL24D1, KSR1, DDX24, AK9, DDX23, ITGA4, NRCAM, SLC39A10, NOM1, RRP12, EIF5B, SRP72, SRRM2, ARHGEF17, CD47, WIZ, LY75, ITGB7, EBNA1BP2, CD46, PRSS1, EEF2, NSUN4, ALB, PTPN6, GAPDH, ITGB2, DDX5, GNL3, B2M, ATP1B1, ATP1A1, SCAF1, HLA-DQB1, HSPD1, SERPINB12, ZNF22, SRRM1, F11R, U2SURP, XRCC5, TNFRSF8, DDX46, C11orf98, LNPEP, MARCKS, NPM1, ACIN1, MYO1G, POP1, ICAM1, NAT10, SLC25A3, HLA-A, CD58, SLC67A1, HSP90AA1, RBM39, ROBO1, LLPH, PTPRC, KNOP1, RAI14, MTDH, ZBTB11, ICAM2, IFI16, MS4A1, GNAI2, AURKAIP1, CHERP, KTN1, DHX9, LDHA, NOC3L, ALCAM, CCT3, TOP1, ITGAL, SURF6, CD59, THRAP3, DHX15, PRSS3, VARS1, TCP1, HRNR, RBM25, HSPA8, CHD4, ALPL, HHLA2, SLAMF1, CD86, ACTC1, CCDC86, MYBBP1A, OAS2, CDK12, GART, SHMT2, CDK11B, PKM
